Paper: PMC4327902
Gene lists read by software from the paper's tables and supplementary files (Rummagene). Names were converted to human gene symbols, whatever the organism studied; row order is not kept.

Column: v1.xml-TABLE_4-Unnamed_0
Genes (6): APC, BRAF, KRAS, NRAS, PIK3CA, TP53
